Gene lists read by software from the paper's tables and supplementary files (Rummagene). Names were converted to human gene symbols, whatever the organism studied; row order is not kept.

Genes (9): CHAC1, CYP2W1, IGF2BP1, IL20RB, MMP1, PSPH, REXO2, TAC1, TRIB3
Column: Table_8.XLSX-Down-geneID
Caption: the NF-kappa B signaling pathway were the most important pathways (Figure 4B, Supplementary Tables 6–**8**)  Click here for additional data file

Genes (6): IGF2BP1, IL20RB, LIN28B, MMP1, PSPH, TAC1
Column: Table_5.XLSX-Down-geneID
Caption: immune response, defense response, and defense response to a virus (Figure 4A, Supplementary Tables 3–**5**)  Click here for additional data file

Genes (1075): ABCD4, ABHD15, ACAP1, ACOT6, ACOXL, ADAM11, ADAM12, ADAM18, ADAM22, ADAM33, ADAMDEC1, ADAMTS17, ADAMTS19, ADAMTS20, ADAMTS4, ADAMTS7, ADAMTSL1, ADAR, ADGRB2, ADGRB3, ADGRG2, ADGRG5, ADGRL3, ADORA3, ADRA1D, ADRA2C, AFAP1L1, AGXT2, AICDA, AKAP5, ALDH1A1, ALDH8A1, ALKAL2, AMBN, AMPH, ANKRD13B, ANKRD37, ANKRD50, ANO1, ANPEP, ANXA13, AOAH, AP1S3, AQP3, ARAP2, ARC, ARHGAP44, ARHGEF16, ARHGEF28, ARHGEF3, ARL4C, ARSA, ASB2, ASPHD2, ASTN2, ATAD1, ATF3, ATP2B4, ATP6V0D2, ATP6V1C2, AURKC, AUTS2, AXIN2, B2M, B3GAT2, B3GNT2, B3GNT7, B4GALNT3, BAIAP2L1, BAIAP3, BATF2, BATF3, BCAS4, BCL2A1, BCL2L14, BDNF, BHLHA15, BHLHE41, BICD1, BICDL1, BID, BIN1, BLK, BMP10, BMP6, BMPR1B, BMX, BSPRY, BST1, BST2, BTG1, C1QTNF6, C1orf54, C4A, C4BPB, CA1, CA11, CA9, CABCOCO1, CABP5, CACHD1, CACNA1D, CACNA1E, CACNA1G, CACNA1S, CADM1, CADM2, CALHM6, CAMK2D, CAMK4, CASP1, CASR, CASTOR2, CAVIN4, CBLN2, CCDC146, CCDC148, CCDC158, CCDC159, CCDC39, CCDC8, CCDC88A, CCL11, CCL14, CCL17, CCL21, CCL26, CCL3L1, CCL4, CCL5, CCL8, CCR2, CCR5, CCR9, CD101, CD180, CD19, CD2, CD207, CD22, CD226, CD247, CD248, CD274, CD28, CD36, CD38, CD3D, CD3E, CD3G, CD4, CD40, CD40LG, CD48, CD5, CD53, CD6, CD69, CD79A, CD79B, CD8A, CD8B, CD96, CDC42EP5, CDH6, CDH8, CDHR4, CDKL2, CDKN1A, CDKN2A, CEBPE, CELSR2, CEPT1, CFAP44, CFAP69, CFTR, CGA, CGAS, CHAC1, CHI3L2, CHIT1, CHMP7, CHRDL1, CHRNA1, CHRNA3, CHSY3, CIART, CIITA, CILP2, CLDN1, CLDN3, CLDN4, CLDN6, CLEC17A, CLEC4F, CLEC7A, CLIP3, CLIP4, CLNK, CLSTN3, CLU, CMPK2, CMTM7, CMTR1, CMYA5, CNDP2, CNKSR3, CNP, CNR2, CNTN3, CNTN5, COL11A1, COL13A1, COL17A1, COL19A1, COL1A1, COL21A1, COL26A1, COL2A1, COL5A2, COL9A3, CORO2B, COXFA4L2, COXFA4L3, CP, CPN1, CPXM2, CRABP2, CRACR2A, CRLF1, CROCC2, CRTAM, CRYBG1, CSMD3, CSRNP1, CSRNP3, CST7, CSTA, CSTPP1, CTLA4, CTSS, CTSW, CXCL10, CXCL11, CXCL14, CXCL9, CXCR3, CXCR4, CXCR5, CXCR6, CXXC4, CYP2W1, CYP4F3, CYSLTR1, CYTIP, DACH1, DAPP1, DAXX, DBN1, DBX1, DCC, DCDC1, DDIT4, DDX4, DDX60, DENND1B, DENND2D, DEPDC1B, DERL3, DHX58, DIPK1C, DLG3, DLG5, DLGAP1, DNAI7, DNASE1L3, DNTT, DOK2, DPF3, DPT, DPYS, DRAM1, DRC10, DSCAML1, DSG1, DTNA, DTX3, DTX3L, DUSP1, DUSP10, DUSP18, DUSP2, DUSP5, E2F7, EBF4, EBI3, ECRG4, EDA, EEF1AKMT3, EFCAB12, EFNA5, EFNB3, EFS, EGFLAM, EHF, EIF2AK2, EIF4EBP2, ELL3, EMILIN3, ENAM, ENOX1, EOMES, EPHA3, EPHA7, EPHB2, EPHB6, EPS8L2, EPSTI1, EPX, ERAP2, ERC2, ESM1, ETV4, ETV7, EVI2B, EXOC1L, F12, F2RL1, FAM110B, FAM114A1, FAM169A, FAM184A, FAM222B, FAM81A, FANK1, FARP1, FASLG, FBLN1, FBN2, FBXO15, FBXO39, FBXO40, FCGR1A, FCMR, FCRL1, FCRL3, FCRL4, FGF1, FGF12, FGF14, FICD, FKBP10, FLRT3, FLT3, FNDC5, FOS, FOSB, FOXP2, FOXS1, FREM2, FSTL5, FUNDC1, GABRA1, GABRA2, GABRA3, GABRB2, GAD1, GADL1, GAL3ST4, GALNT13, GALR1, GARNL3, GATA2, GBP2, GBX1, GCSAM, GDF1, GDPD2, GGH, GHSR, GIMAP8, GIPR, GLCCI1, GLI2, GLIPR1, GLIS2, GM2A, GNLY, GPC5, GPC6, GPR15, GPR171, GPR173, GPR174, GPR18, GPR183, GPR4, GPR55, GPR82, GPR88, GPSM3, GPX7, GRAP2, GREB1L, GREM1, GRID2, GRIN2A, GRM7, GSDME, GSTO2, GZMA, GZMH, GZMK, H1-0, HAPLN1, HBE1, HCN1, HCRTR1, HECTD4, HEPHL1, HERC5, HERC6, HES4, HEYL, HIF3A, HLA-DOB, HLA-DRA, HOXC4, HPCAL4, HPSE, HRH1, HROB, HS3ST5, HSD11B2, HSH2D, HTR7, HTRA3, ICOS, IDO1, IFI35, IFI44, IFI44L, IFI6, IFIH1, IFIT1, IFIT2, IFIT5, IFITM3, IFNG, IFNLR1, IGF2BP1, IGF2BP2, IGFBP5, IGFBPL1, IGSF1, IKZF2, IKZF3, IKZF4, IL12A, IL12RB1, IL12RB2, IL17RB, IL1A, IL1R2, IL1RAPL1, IL21, IL27, IL5RA, INPP1, INSRR, INSYN2A, IQGAP3, IRAK2, IRF1, IRF4, IRF7, IRF8, IRF9, IRX4, ISG15, ISG20, ISLR2, ISM1, ITGA11, ITGA8, ITGAL, ITGB7, ITK, ITM2C, JAKMIP1, JAML, JCHAIN, JPH1, KAZALD1, KBTBD12, KCNA3, KCNAB3, KCND2, KCNE5, KCNG3, KCNK12, KCNK3, KCNRG, KCTD16, KHNYN, KIAA0040, KIAA1549, KIAA1755, KIF1A, KIFC2, KLF15, KLHDC8A, KLRB1, KLRD1, KLRG1, KLRK1, KREMEN1, KRT14, KRT8, LAG3, LAMA1, LAMC1, LAP3, LARGE2, LAX1, LBX1, LCK, LETM2, LGALS13, LGALS3BP, LHFPL1, LHFPL3, LIN28B, LMBR1L, LOXHD1, LOXL1, LPAR4, LPAR5, LPXN, LRIG3, LRP11, LRP4, LRRC17, LRRC34, LRRC49, LRRC4C, LRRC66, LRRC7, LRRIQ1, LRRN3, LSP1, LTA, LTB4R2, LUM, LUZP2, LY6D, LY75, LY86, LY9, LY96, LYPD1, LYSMD2, M1AP, MAB21L2, MACROH2A2, MADCAM1, MAG, MAGEL2, MAGI2, MAP1A, MAP2, MAP3K15, MAP4K1, MAP6D1, MAPK11, MAPK8IP2, MASP1, MASP2, MATN2, MATN4, MBNL3, MCHR1, MCTP1, MDGA2, ME1, MEAK7, MEGF9, METTL27, MEX3A, MFAP2, MGAM2, MGARP, MGAT4C, MINAR2, MKX, MME, MMP12, MMP16, MMP17, MMP3, MMP8, MMP9, MOB3B, MORC3, MORC4, MPPED2, MPZ, MSANTD3-TMEFF1, MT1A, MTMR11, MTMR7, MTSS1, MUSK, MX1, MYB, MYBPHL, MYCL, MYH3, MYH7, MYO18B, MYO19, MYO7A, MYOF, MYORG, MYOZ1, MZB1, NAALAD2, NAGK, NALF1, NANOG, NAPSA, NAV3, NCAM1, NCAM2, NCAN, NCK1, NCR1, NDNF, NDP, NDST3, NECAB1, NECTIN1, NEDD9, NEFH, NEIL1, NEMP2, NES, NHSL2, NIPAL1, NKG7, NLRC3, NLRC5, NMI, NOL4L, NOS1AP, NOS2, NPAS2, NPY, NR0B1, NR4A2, NR4A3, NRCAM, NRG1, NRROS, NSUN7, NT5DC2, NT5DC3, NTN1, NUAK2, NUDT16, NUGGC, NXPH2, OAS1, OAS2, OASL, ODAD2, OLFM1, OLFM3, OMG, OPCML, OPRD1, OR10J5, OR6N2, OVOL3, OXTR, P2RY10, P2RY11, P2RY12, P2RY6, PACSIN1, PADI2, PALD1, PAPLN, PAPPA, PARP11, PARP12, PARP14, PARP3, PARP8, PARP9, PCDH10, PCDH18, PCDH9, PCSK6, PCSK9, PDCD1, PDCD1LG2, PDE1C, PDGFC, PDZRN3, PEG10, PEG3, PGAM2, PGBD5, PGCKA1, PHF11, PHLDB2, PIEZO2, PIK3IP1, PIP4K2C, PLA2G2D, PLA2G2F, PLA2G7, PLAAT3, PLAC9, PLCH1, PLCXD3, PLEKHA4, PLEKHA6, PLEKHF1, PLEKHG4, PLEKHN1, PLPPR3, PLPPR4, PLSCR1, PMAIP1, PMFBP1, PML, PODNL1, POSTN, POU2AF1, POU6F2, PPARG, PPM1E, PPM1K, PPP1R16B, PPP1R1B, PPP1R3G, PPP1R9A, PPP2R2B, PRDM16, PRDM5, PRF1, PRKCQ, PROK2, PRR16, PRR5L, PRRG2, PRRT1, PRRT1B, PRSS12, PRSS35, PSMB8, PSMB9, PSME2, PSPH, PTCHD4, PTN, PTPN22, PTPN3, PTPRCAP, PTPRD, PTPRN, PVRIG, PWWP3B, PXDN, QPRT, RAB20, RAB26, RAB33A, RAB39B, RAB6B, RAC2, RAD54L, RAG2, RALYL, RARRES1, RASAL3, RASGRF2, RASGRP1, RAVER2, RELN, REPS2, REXO2, RGS1, RGS2, RGS7BP, RHEX, RHOH, RHPN2, RILPL2, RIMKLA, RIMKLB, RIMS1, RIMS2, RINL, RNASEL, RNF128, RNF182, ROBO1, ROBO2, ROR1, RPRM, RPS6KA6, RRAGD, RSAD2, RTKN, RUBCNL, RUNX2, RUNX3, RXFP1, S1PR4, S1PR5, SACK1B, SAMD3, SAMD9, SAMHD1, SASH3, SAT1, SCAND3, SCG3, SCIMP, SCML4, SCN11A, SCN1B, SCN3A, SCN7A, SCP2, SCPEP1, SEMA5A, SEMA6A, SEPTIN1, SEPTIN12, SERPINH1, SERTAD1, SETDB2, SETX, SGCZ, SGK1, SH2D1A, SH2D2A, SH3PXD2B, SH3YL1, SHANK2, SHC3, SHFL, SHISA5, SHISA7, SHOX2, SHROOM1, SIGIRR, SIPA1L2, SIRPB2, SIT1, SKAP1, SKIDA1, SLAMF1, SLAMF6, SLAMF7, SLAMF8, SLAMF9, SLC13A1, SLC17A2, SLC17A3, SLC18A2, SLC1A2, SLC1A4, SLC22A7, SLC25A15, SLC25A28, SLC25A48, SLC26A5, SLC26A9, SLC27A6, SLC28A2, SLC2A10, SLC2A12, SLC30A2, SLC31A2, SLC35F2, SLC41A2, SLC4A10, SLC4A3, SLC66A3, SLC6A12, SLC6A13, SLC6A20, SLC7A2, SLCO5A1, SLFN11, SLIT2, SLITRK4, SLN, SMIM33, SNAP91, SNTG1, SNX10, SNX31, SORCS2, SP110, SP4, SPATA6, SPEF2, SPRED2, SRL, SRPK3, SRPX2, SRSF12, ST14, ST8SIA5, STAC3, STAG3, STAT1, STAT2, STAT4, STING1, STOML1, STPG1, STX11, STXBP4, SULF1, SULT2B1, SUSD3, SYNGAP1, SYT13, SYT17, SYTL3, TAC1, TAC3, TACR1, TAGAP, TAP1, TASL, TBC1D10C, TBC1D8B, TBX2, TBX21, TBX3, TCF23, TCIRG1, TDRD12, TENM3, TESPA1, THEMIS, THSD4, THSD7A, TIAM1, TIFAB, TIGIT, TMC7, TMEFF2, TMEM123, TMEM134, TMEM140, TMEM154, TMEM156, TMEM163, TMEM200C, TMEM236, TMEM45A, TMEM59L, TMEM60, TMEM74, TMEM8B, TMOD2, TMPPE, TMPRSS11D, TNFRSF13B, TNFRSF13C, TNFRSF17, TNFSF13B, TNK1, TOR3A, TP63, TPBG, TPPP, TRAF1, TRAF5, TRAFD1, TRANK1, TRAT1, TREX1, TRIB3, TRIM21, TRIM22, TRIM25, TRIM7, TRIM72, TRPC1, TRPC3, TSC22D3, TSPAN18, TTC9B, TTF2, TTLL1, TUBA8, TUSC3, TVP23A, TWF2, TXK, TXNDC5, TXNIP, UBA7, UBD, UBE2L6, UGGT2, UHRF1, ULK1, UNC119, UNC13C, UNC5C, UNC5D, UNC80, UNC93B1, UPB1, USP13, USP18, USP35, USP44, VAV3, VCAN, VCPIP1, VEGFC, VIL1, VPREB1, VSTM4, VWA2, VWA3B, VWF, VXN, WARS1, WDR31, WDR86, WIPF3, WNK3, WNT11, WNT5B, WNT8B, XCL1, XCR1, XIRP2, XKR5, XKRX, ZAP70, ZBP1, ZBTB32, ZC3H12D, ZCWPW1, ZFHX2, ZFR2, ZKSCAN2, ZNF157, ZNF385D, ZNF395, ZNF423, ZNF469, ZNF510, ZNF521, ZNF697, ZNF711, ZNF804B, ZNF831, ZNFX1, ZPBP2, ZSCAN30
Column: Table_9.XLSX-Sheet_1-gene_name
Caption: expression patterns of genes within the different modules in a heat map (Figure 5B, **Supplementary Table 9**)  Click here for additional data file

Genes (1629): AAK1, ABCB1, ABCB11, ABCB7, ABLIM1, ABLIM2, ABLIM3, ABRA, ABT1, ACBD6, ACCS, ACHE, ACKR3, ACOD1, ACOT11, ACOT12, ACTB, ACTN1, ACTR3, ACTRT3, ACYP2, ADAMTS10, ADAMTS19, ADAMTS9, ADAP2, ADAT1, ADAT2, ADGB, ADGRE1, ADGRE5, ADGRG5, ADGRG6, ADGRV1, ADH4, ADIG, ADORA2B, ADRA1B, ADSL, ADSS2, AFF1, AFF3, AGAP1, AGBL3, AHDC1, AHI1, AIP, AK2, AKAP7, AKIP1, AKT3, ALAD, ALDH1L1, ALK, ALKAL2, ALKBH8, ALOX12, ALOX15, ALYREF, AMIGO2, AMOTL1, AMPH, ANGPT1, ANK3, ANKH, ANKMY1, ANKRD10, ANKRD13A, ANKRD33B, ANKRD44, ANKRD55, ANKS1B, ANO4, ANO6, ANOS1, AP1S2, AP2B1, AP3B2, APC, APC2, APCDD1, APP, ARAP3, ARF4, ARF6, ARFGAP3, ARG1, ARGLU1, ARHGAP18, ARHGAP24, ARHGAP29, ARHGAP32, ARHGEF37, ARID1B, ARL15, ARL2, ARL4A, ARL4D, ARL6IP6, ARMC12, ARMC9, ARMCX2, ARPC1A, ARSB, ASB1, ASB9, ASRGL1, ATE1, ATF3, ATG10, ATOSA, ATP10A, ATP10B, ATP10D, ATP11B, ATP1A1, ATP2A2, ATP2B1, ATP2C1, ATP5F1C, ATP5PD, ATP5PO, ATP6V0A1, ATP8B1, ATPSCKMT, ATRN, ATXN1, ATXN10, ATXN2, ATXN7L1, AZIN1, B3GALNT1, B3GLCT, B3GNT8, B3GNT9, B4GALNT4, B4GALT1, B4GALT5, BABAM2, BACH2, BAD, BAK1, BANK1, BARHL2, BBX, BCAS1, BCAS2, BCAS3, BCL2, BCL2L1, BCL6, BCL9L, BCOR, BET1, BEX3, BFAR, BHLHE40, BID, BLVRA, BLVRB, BMP1, BMP2K, BMPER, BNIP1, BNIP3, BOD1, BOD1L1, BOK, BPNT1, BPNT2, BRD2, BRD8, BTBD9, BTG1, BTN2A2, BUB3, BUD13, C1GALT1, C1GALT1C1, C1QA, C2CD3, CA4, CA5A, CA5B, CABLES1, CACNA1E, CALD1, CAMK1D, CAMK1G, CAMKK2, CAPN10, CAST, CASTOR2, CASZ1, CBLB, CC2D2A, CCBE1, CCDC107, CCDC12, CCDC124, CCDC141, CCDC33, CCDC50, CCDC51, CCDC66, CCDC7, CCDC82, CCDC83, CCDC88B, CCM2, CCN6, CCND2, CCNJ, CCNL1, CCNL2, CCNT2, CCNYL1, CCR9, CCZ1, CD200, CD300LG, CD3G, CD46, CD47, CD55, CD63, CD82, CD83, CDADC1, CDC25B, CDC7, CDC73, CDH13, CDH2, CDK13, CDK2AP2, CDK5R2, CDKAL1, CDKL1, CDKN2C, CDYL2, CEBPA, CEBPB, CELF1, CELF2, CENPH, CENPW, CEP104, CEP41, CEP43, CEP85L, CFAP100, CFAP43, CFAP52, CFAP92, CFL2, CFLAR, CHCHD5, CHD1, CHD1L, CHD2, CHD3, CHD4, CHD6, CHIA, CHIC1, CHKB, CHRM3, CHRNA9, CHST15, CHST8, CIAO1, CIAO2B, CIDEC, CIITA, CIMAP2, CISH, CIT, CLCN7, CLEC14A, CLEC16A, CLGN, CLRN3, CLTA, CLXN, CMC1, CMC2, CMKLR1, CNBD2, CNIH3, CNN3, CNOT10, CNOT11, CNOT4, CNTN5, COCH, COG6, COL19A1, COL4A2, COL5A2, COMMD1, COMMD4, COMMD9, COPS4, COQ2, CORO1B, CORO2A, COX10, CPEB2, CPEB4, CPNE3, CPQ, CPVL, CR1, CRACD, CRADD, CREG1, CRISP3, CRPPA, CRYBA4, CSKMT, CSMD3, CSNK1G3, CSNK2A1, CST3, CTBP2, CTSC, CUL4B, CWC27, CX3CR1, CXCL13, CXCR5, CYB5B, CYBRD1, CYP1A2, CYSLTR2, CYTH3, CYYR1, DAAM2, DACH1, DAP, DAP3, DAPK1, DAPL1, DCAF1, DCC, DCLRE1A, DCUN1D4, DDI2, DDR1, DDX19A, DDX19B, DDX39B, DDX50, DEFB1, DEGS1, DENND2A, DEXI, DGKH, DHRS1, DHRS7B, DHRS9, DHX29, DHX37, DIAPH2, DICER1, DIP2C, DIRAS3, DIS3L, DIS3L2, DISP1, DLEU7, DLG1, DLG2, DLGAP4, DMC1, DMD, DMTF1, DNAAF2, DNAAF5, DNAH2, DNAH3, DNAH9, DNAJC15, DNAJC24, DNAJC3, DNM3, DOC2B, DOCK4, DOK6, DPH5, DPH6, DPP4, DPYD, DRC3, DTL, DTNBP1, DTWD2, DUSP1, DUSP12, DUSP22, DUSP23, DUSP5, DUSP6, DYNC2H1, DYNLRB1, E2F2, E2F8, ECI2, EEA1, EED, EEFSEC, EGLN3, EHD1, EIF2AK1, EIF5B, EIPR1, ELF4, ELK4, ELMO1, EMC7, EMILIN1, EMSY, ENDOU, ENPP4, ENPP6, EOGT, EPAS1, EPC1, EPHA5, EPHB6, EPS8L1, ERAL1, ERAP2, ERBIN, ERI3, ERMAP, ESRRB, ESYT1, ETF1, ETS1, ETS2, ETV7, EXOSC4, EYA2, EZH1, EZR, F2RL2, F5, FABP3, FABP5, FADS2, FADS3, FAHD1, FAM110B, FAM120A, FAM133B, FAM161A, FAM181B, FAM199X, FAM204A, FAM217B, FAM3C, FAM78A, FANCC, FANK1, FARP1, FAT3, FAT4, FBXL17, FBXL7, FBXO45, FBXW11, FBXW4, FBXW7, FBXW8, FCRL4, FEM1A, FER, FGD3, FH, FHDC1, FIS1, FITM1, FMNL1, FMNL2, FNBP1, FNDC1, FNDC3A, FNTA, FOLR1, FOXD2, FOXK1, FOXK2, FOXL1, FOXN3, FOXO1, FOXO3, FOXP4, FRAT1, FREM2, FRK, FRMD4B, FRMD8, FRMPD4, FRYL, FSCN1, FSD2, FSTL4, FTMT, FUBP3, FXYD2, FYB1, FZD8, GAB1, GAB2, GALNTL6, GAPDHS, GAS1, GAS6, GASK1B, GATA2, GBF1, GBGT1, GCFC2, GDAP1L1, GDAP2, GDNF, GEM, GFPT2, GHR, GIMAP1, GIMAP4, GIMAP6, GLCCI1, GLI3, GLI4, GLRX5, GLUL, GMDS, GMEB2, GMPR, GMPS, GNA14, GNPDA1, GOLGA2, GOT1, GPAM, GPC5, GPC6, GPD1, GPD1L, GPI, GPM6B, GPR101, GPR107, GPR157, GPR173, GPR31, GPR33, GPR85, GRAMD4, GRB14, GREB1L, GRHL2, GRID2, GRID2IP, GRK3, GRM7, GRPEL1, GSAP, GSE1, GSPT1, GSS, GTF2I, GTF3C1, GUCA2B, GYS1, GZMB, HAAO, HAGH, HAS1, HBB, HDAC6, HDGFL1, HDGFL3, HEATR5A, HEATR6, HECW2, HELZ, HERC3, HERPUD2, HES1, HEY2, HIKESHI, HIPK2, HIVEP2, HLCS, HMCN1, HMGB1, HMGB2, HNRNPA3, HNRNPF, HNRNPH3, HNRNPLL, HOXA2, HOXB3, HOXB6, HP, HPSE, HS2ST1, HS3ST1, HS3ST2, HS3ST3B1, HS3ST5, HS6ST1, HS6ST3, HSD11B1, HSD17B12, HSD17B4, HSPA1L, HSPA4L, HSPA6, HYCC1, HYLS1, ID2, ID3, IDH3B, IDUA, IER5L, IFI30, IFT22, IGF1, IGSF3, IKZF4, IL10RA, IL15RA, IL17B, IL27, IL6ST, IL7, IL7R, IL9R, ING2, INMT, INO80D, INPP4B, INPP5D, INSIG1, IPCEF1, IQCH, IQCM, IRAK1, IRF2, IRF2BPL, IRS2, ITGAD, ITGAM, ITGB1, JADE3, JMY, KALRN, KATNAL1, KBTBD2, KBTBD3, KCNA3, KCNAB1, KCNAB2, KCNAB3, KCND2, KCNE3, KCNIP1, KCNIP4, KCNJ12, KCNK3, KCNMA1, KCNQ1, KCNRG, KCTD12, KCTD15, KDM6A, KDR, KEAP1, KHDRBS1, KIAA0825, KIAA1217, KIF13B, KIF23, KIFC3, KIN, KLF17, KLF3, KLF6, KLHDC1, KLHDC2, KLHDC4, KLHL14, KLHL2, KLHL22, KMT2C, KMT2E, KMT5B, KPNA1, KPNA4, L3MBTL2, L3MBTL3, LAMA2, LAMB1, LANCL1, LARP4B, LASP1, LBX1, LDB2, LDHD, LDLRAD3, LEF1, LGALS1, LGALS9, LGI2, LHFPL6, LHPP, LIMCH1, LIMS2, LINGO2, LIPC, LIPT1, LMAN1, LMAN2L, LMF1, LMNB1, LMO4, LNPK, LONRF1, LONRF3, LPAR1, LPCAT1, LPP, LRCH1, LRIG2, LRP2, LRR1, LRRC43, LRRC51, LRRC8C, LRRC8D, LRRN1, LSAMP, LSM14B, LURAP1L, LY6G5C, LYST, MAB21L3, MACF1, MACO1, MACROH2A1, MAGI2, MAGI3, MAML2, MAMLD1, MAN1A1, MAN2A1, MAP1B, MAP2K4, MAP2K6, MAP3K13, MAP3K14, MAP3K2, MAP3K20, MAP4K4, MAP7, MAPK10, MAPK13, MARF1, MASP1, MAST3, MATR3, MBD5, MBLAC2, MCCC1, MCF2L2, MCM3, MCM9, MCU, MDM4, MECOM, MED26, MED27, MEF2C, MEF2D, MEGF10, MEIS1, MEOX2, MEST, METTL17, MFHAS1, MGAM2, MGAT2, MGAT3, MGLL, MGMT, MIA2, MINDY2, MINPP1, MIPOL1, MKI67, MKLN1, MLLT6, MLXIP, MMADHC, MMP13, MMS22L, MMUT, MOGAT2, MORN3, MOSPD1, MPL, MRM2, MRPL39, MRPS15, MRPS28, MRPS30, MRPS6, MRPS9, MRTFB, MSI2, MSRA, MTR, MTSS1, MTX3, MUSK, MYBPC1, MYC, MYCBP2, MYCT1, MYH10, MYL1, MYL6B, MYLK, MYO18A, MYO1D, MYO1G, MYOCD, MYOM3, MYRFL, MYRIP, MYZAP, N4BP1, NAA15, NAA30, NABP1, NAIF1, NALF1, NAMPT, NANP, NAPG, NAPSA, NAV3, NBEA, NCALD, NCAPD2, NCK1, NCOA7, NDUFAF4, NDUFB3, NDUFB8, NDUFS6, NDUFV1, NECAP1, NEDD9, NEIL1, NEIL3, NEK2, NEMF, NENF, NET1, NEURL1B, NF1, NFAM1, NFATC1, NFATC2IP, NFKBIA, NFYC, NGRN, NHLRC2, NID1, NIN, NIPSNAP1, NKAIN2, NKAIN3, NKX2-5, NME6, NMNAT3, NMUR1, NOP58, NOTCH2, NOTCH4, NOVA1, NPAS3, NPFFR2, NPM1, NPR3, NPSR1, NQO2, NR2F1, NR6A1, NRCAM, NRF1, NRG1, NRP1, NSD2, NSMCE4A, NSRP1, NSUN2, NT5DC2, NT5E, NT5M, NTM, NTN1, NUDT7, NUF2, NUGGC, NUP42, NUP50, NUPR2, NUS1, NVL, NWD2, NXN, NXPE2, OASL, ODF2L, OGFOD3, OGFRL1, OPCML, OPRD1, ORC1, ORC4, OSBP, OSBPL10, OSBPL1A, OSBPL3, OSM, OSMR, OSR1, OTUD6B, OTULINL, OXGR1, OXT, P2RX1, P2RX4, P2RY1, P4HA2, PABPC4L, PACRG, PACS1, PACSIN2, PAGE2B, PALMD, PAMR1, PAN3, PAPOLG, PARD3, PARM1, PARN, PARP4, PARP8, PARP9, PARVA, PARVB, PARVG, PATE3, PATZ1, PAWR, PBRM1, PCDH15, PCDH9, PCF11, PCMTD1, PCYT1B, PDCL3, PDE1A, PDE2A, PDE3B, PDE4B, PDE4D, PDE5A, PDE6D, PDE7B, PDE9A, PDIA5, PDPR, PDS5B, PDZK1IP1, PEBP4, PECAM1, PEDS1, PELO, PEMT, PEX7, PGRMC2, PHACTR4, PHF19, PHF2, PIGL, PIK3AP1, PIK3R2, PIK3R5, PISD, PITRM1, PJA2, PLA2G7, PLAG1, PLB1, PLEK2, PLEKHA2, PLEKHA8, PLPP7, PLS3, PLXNB1, PMM2, PNKD, PNPLA3, PNPLA4, PNPLA8, PNPO, POC1B, POLE2, POMGNT2, POU6F2, PPIC, PPM1K, PPM1L, PPP2R3A, PPP2R5A, PPP3CB, PPP4R1, PPWD1, PRAM1, PRC1, PRDM7, PREP, PRF1, PRICKLE1, PRKAG2, PRKCA, PRKCQ, PRKG1, PRKN, PRL, PRMT5, PROC, PROKR1, PROSER1, PROSER2, PRP4K, PRPF3, PRPF38B, PRR14, PRR5L, PRRX1, PRSS22, PRSS54, PRTFDC1, PRXL2A, PSEN2, PSMA1, PSMA3, PSMA5, PSMF1, PSMG3, PSPH, PSTK, PTAFR, PTBP1, PTCH1, PTER, PTGER4, PTGES3L, PTGR1, PTK2, PTMA, PTMS, PTPN1, PTPN12, PTPN4, PTPRC, PTPRE, PTPRG, PTPRT, PUM2, PUS10, PWP2, PWWP2B, PXMP4, PXYLP1, PYGO1, QDPR, QKI, QSER1, QTGAL, QTMAN, RAB15, RAB18, RAB26, RAB30, RAB3GAP1, RAB4A, RAB5B, RAB7A, RABEP1, RABGAP1L, RAD1, RAD51B, RAD54L2, RAF1, RALGPS2, RAMP3, RANBP17, RAP1GAP2, RAP2A, RAP2B, RAPGEF5, RARRES1, RASGEF1B, RASGRP1, RASIP1, RBBP8, RBFOX1, RBKS, RBL1, RBM46, RBMS1, RBMS3, RBSN, RCAN1, RCBTB2, RCOR3, RDX, REEP1, REEP3, RELB, RELN, RETSAT, REXO2, RFFL, RFT1, RFXAP, RGR, RGS16, RGS21, RGS6, RGS8, RGS9, RHOBTB1, RIMS1, RIMS3, RIN2, RIOX1, RIPK2, RIPOR2, RNASEH2B, RNF130, RNF146, RNF169, RNF187, RNF223, RNF225, RNF32, RNF4, RNGTT, RNPS1, ROPN1, RPF1, RPIA, RPL21, RPL22L1, RPL26, RPL36AL, RPL39, RPN1, RPS24, RPS29, RPS9, RRN3, RRS1, RSBN1, RSBN1L, RTL1, RTP4, RUNX1, RUNX1T1, RWDD3, RXFP2, S1PR1, SACS, SAFB2, SAMD1, SAMD5, SAMD8, SAMSN1, SANBR, SARS2, SASH1, SATB1, SAYSD1, SCAF8, SCGB1A1, SCGB1C1, SCMH1, SCML1, SCOC, SCRN3, SCYL1, SDC2, SDCBP2, SEC14L1, SEC16B, SEC22A, SEC23B, SEC24A, SEC61G, SECTM1, SEM1, SEMA5A, SEPHS1, SERAC1, SERGEF, SERPINE1, SERPINH1, SERTAD2, SESN1, SESN3, SET, SETBP1, SETD2, SF3B1, SFRP1, SGCD, SGIP1, SH2B1, SH3BGRL, SH3BP5L, SH3GL1, SH3PXD2B, SHC3, SHOC2, SHROOM1, SHROOM3, SIAH2, SIK1, SIMC1, SIPA1L3, SIRPA, SIRT4, SIT1, SIX5, SKAP2, SLC12A1, SLC13A4, SLC14A1, SLC16A10, SLC16A14, SLC22A23, SLC22A3, SLC22A4, SLC22A5, SLC24A3, SLC24A5, SLC25A24, SLC25A25, SLC25A28, SLC25A36, SLC25A39, SLC25A42, SLC25A47, SLC26A7, SLC27A6, SLC30A10, SLC30A7, SLC35B4, SLC36A1, SLC38A1, SLC38A4, SLC38A9, SLC39A10, SLC3A2, SLC40A1, SLC46A3, SLC4A1, SLC4A7, SLC4A9, SLC7A11, SLC9D1, SLCO3A1, SLF1, SLIT2, SLU7, SLX4, SLX4IP, SMAD1, SMARCA4, SMC1A, SMG6, SMG9, SMIM15, SMIM2, SMNDC1, SMPD4, SMTNL1, SMURF1, SMYD2, SMYD3, SND1, SNN, SNRNP200, SNRPB2, SNTB1, SNX17, SOCS2, SORT1, SOX4, SP140, SP2, SP3, SPACA7, SPAG1, SPAG16, SPATA13, SPATA22, SPATA3, SPECC1, SPG7, SPIDR, SPIN3, SPINT2, SPIRE2, SPNS3, SPOCK1, SPOCK3, SPRY2, SRBD1, SRCIN1, SRPK2, SRRM3, SRRM4, SRSF1, SSBP4, ST3GAL1, ST3GAL5, ST6GAL1, ST6GALNAC2, ST8SIA4, STARD3NL, STARD4, STEAP1, STEAP2, STEAP3, STEAP4, STK10, STK17B, STK40, STMND1, STON2, STOX1, STPG2, STT3A, STX11, STX16, STX4, STX7, SUCO, SUGCT, SUMO2, SUZ12, SWAP70, SYCE1, SYN2, SYNDIG1, SYNE1, SYNE3, SYNJ2BP, SYPL1, SYT14, SYT16, SZRD1, SZT2, TAB2, TACC1, TACR3, TADA1, TAF12, TAF1B, TAF1D, TAGAP, TANC2, TARBP1, TAS1R1, TBC1D1, TBC1D22A, TBC1D4, TBC1D5, TBKBP1, TBL1X, TBL1XR1, TBXAS1, TDRD3, TECTB, TENM3, TENT5C, TEX13C, TEX14, TEX2, TEX35, TEX44, TFB1M, TFRC, TGFA, TGFBR3L, TGM2, TGM6, THAP9, THOC1, THSD7A, TIAL1, TIGD3, TINAGL1, TIPRL, TKFC, TLCD3B, TLK1, TLX1, TM9SF3, TMC8, TMCC3, TMEFF1, TMEM106A, TMEM150C, TMEM168, TMEM229B, TMEM245, TMEM41B, TMEM42, TMEM65, TMEM74, TMPO, TMPPE, TMPRSS9, TMSB10, TMSB4X, TMTC2, TNFAIP3, TNFRSF17, TNFSF11, TNIK, TNIP3, TNNC2, TOB1, TOB2, TOMM7, TOP1, TOP3A, TOPORS, TOR3A, TOX, TP53I3, TPBG, TPM4, TPX2, TRABD2B, TRAF3IP2, TRAIP, TRAPPC9, TRIB3, TRIM11, TRIM13, TRIM24, TRIM25, TRIM35, TRIM36, TRIM4, TRIM44, TRIP13, TRMT10A, TRNAU1AP, TRPC4, TRPC6, TRPC7, TRPM5, TRRAP, TRUB1, TSC1, TSC22D1, TSEN15, TSHR, TSPAN14, TSPAN5, TSPYL2, TSR1, TSTD1, TTC14, TTC28, TTC5, TTC7B, TTN, TUT4, TUT7, TWIST2, TXNDC5, UBALD1, UBB, UBC, UBE2E2, UBE2E3, UBE2K, UBE2Q2, UBE2V1, UBL5, UBQLN1, UBR4, UCHL5, UEVLD, UGCG, ULK4, UMAD1, UMODL1, UNC80, UNC93B1, UPK1B, USP28, USP34, USP4, USP46, USP6NL, USP9X, USPL1, UTP20, UTP25, VAC14, VANGL1, VAPB, VASH1, VAV2, VEGFA, VEGFC, VGLL4, VMA21, VOPP1, VPS26C, VPS37A, VSIG4, WASF2, WASL, WDFY2, WDR5, WDR83OS, WDTC1, WEE1, WEE2, WIPF1, WIPF3, WIPI1, WNT11, WNT9B, WT1, WWOX, XKR6, XPR1, XYLT1, YIPF5, YJU2B, ZBP1, ZBTB10, ZBTB16, ZBTB20, ZBTB32, ZBTB33, ZBTB37, ZBTB44, ZC3H10, ZC3H12D, ZC3H7B, ZC3HAV1L, ZCCHC13, ZCCHC24, ZCCHC7, ZDHHC14, ZEB1, ZFP14, ZFP36L1, ZFP36L2, ZFP90, ZFR, ZFYVE27, ZFYVE28, ZGRF1, ZKSCAN2, ZMYND11, ZMYND8, ZNF112, ZNF12, ZNF135, ZNF143, ZNF169, ZNF180, ZNF251, ZNF280D, ZNF283, ZNF300, ZNF438, ZNF451, ZNF503, ZNF514, ZNF529, ZNF536, ZNF608, ZNF623, ZNF667, ZNF689, ZNF7, ZNF706, ZNF768, ZNF792, ZNF8, ZNFX1, ZP2, ZRANB2, ZSCAN16, ZSWIM4, ZSWIM6, ZSWIM7
Column: Table_2.XLSX-14d_Vs_1d-partnerRNA_gene
Caption: according to their number of days (Figure 3B). Day 1 and days 14 and **2**  Click here for additional data file

Paper: PMC9627291 (part 1 of 2)
